Paper: PMC7672047
Source: Rummagene, which extracts columns of genes from supplementary tables. Genes are given as human symbols even where the study used another organism, and not in the table's order.

Column: Data_Sheet_1.docx-5-GeneName
Caption: Sanger sequencing. Primers used to identify and analyze the STXBP1 variant are listed in **Supplementary Table S2**  Click here for additional data file
Genes (9): GOLGA2 RAPGEF1 OR1K1 LAMC3 HMCN2 OR1L4 TLR4 STXBP1 OR1L3
